Paper: PMC5523402
Source: Rummagene, which extracts columns of genes from supplementary tables. Genes are given as human symbols even where the study used another organism, and not in the table's order.

Column: BMRI2017-8234507.nxml--Genes
Genes (11): SLC27A5, CREB1, PPARA, NR1I2, CD36, AHR, DGAT2, GAPDH, FABP4, FAS, NR1H4
